Paper: PMC7575008
Gene lists read by software from the paper's tables and supplementary files (Rummagene). Names were converted to human gene symbols, whatever the organism studied; row order is not kept.

Column: KONI_A_1830513_SM6955.xlsx-Table_S1-Supplementary_Table_S1_The_list_of_differentially_expressed_genes_between_CD4_T_cells_from_TDLNs_and_those_from_naïve_LNs
Caption: Supplemental Material  Click here for additional data file
Genes (547): ABCC10, ABTB1, ACAP3, ACOX3, ACSL3, ACTB, ACTR1B, ADAR, ADCY7, ADD1, ADI1, AFF4, AK6, AKAP9, AKIP1, ALDOA, ALKBH4, ANAPC1, ANAPC5, ANKRA2, ANKRD13A, ANP32B, AP1M1, AP1S1, APBB1IP, APEX1, APOE, ARF3, ARHGEF1, ARL2BP, ARL4C, ARL5C, ARL6IP1, ARMC6, ARPP19, ASB8, ASCC3, ASPSCR1, ATF7IP, ATP1B3, ATP5MC2, ATP6V0E1, ATP8A2, AVL9, AXIN1, B4GALT3, BAZ2A, BCAR3, BCAS3, BICD2, BIN2, BLNK, BRD2, BRI3, BZW1, BZW2, C1QB, CACYBP, CALM1, CALR, CAPNS1, CBX3, CCAR1, CCDC126, CCDC174, CCDC88A, CCDC90B, CCND2, CCR9, CCT4, CD151, CD160, CD247, CD27, CD38, CD4, CD48, CD5, CD52, CD63, CD74, CD79A, CD79B, CD81, CD9, CDC34, CDK19, CDK4, CDPF1, CENPB, CEPT1, CGGBP1, CHD1L, CHORDC1, CHURC1, CIC, CLASP1, CLEC2D, CNBP, CNN2, CNOT1, CNP, COA5, COMMD5, COQ10A, COQ5, CORO1A, COX7A2L, CREBZF, CSK, CSNK1G2, CSNK2A1, CTBP1, CTDSP1, CTDSP2, CTSD, CTSE, CTSS, CXCR4, CYC1, CYFIP2, DAPL1, DBI, DCTN1, DCTN3, DDIT4, DDX17, DDX5, DGKA, DNAJA1, DNAJB6, DNAJC18, DNAJC30, DNAJC9, DOK3, DPYSL2, DRAM2, DYNLL1, ECHS1, EEF1A1, EEF1B2, EEF2, EIF1AD, EIF3C, EIF3H, EIF4B, EIF4H, EIF5B, ELP2, EMC7, EML4, EPCAM, EPN1, EVL, FABP4, FAM107B, FAM3C, FAM53B, FAM8A1, FBXO38, FBXO45, FCMR, FEN1, FLNA, FMNL1, FOXO1, FOXO4, FXN, FYN, GABARAP, GALNS, GAPDH, GCN1, GDPD3, GIMAP1, GIMAP4, GLTP, GNAI2, GNAS, GNB1, GNL1, GOLPH3L, GPR108, GPR146, GPRIN3, GPSM3, GRAMD2B, GRAP, GRAP2, GRB2, GRK6, GTF2E2, GYPC, H1-2, H3-3A, HBP1, HMGB1, HNRNPF, HOOK3, HOPX, HPGDS, HSP90AA1, HSP90AB1, HSPA1A, HSPA1B, HSPA8, HVCN1, HYPK, IAH1, ICMT, IDH1, IGFBP7, IKZF1, IL16, IL2RG, IL4R, IL6R, IMPACT, INAFM1, ISG15, ITGA4, ITGA6, JAKMIP1, JMJD7, JPT1, JUN, KAT2A, KBTBD11, KCNAB2, KEAP1, KIF21B, KIF23, KLF13, KLF2, KLF6, KLHDC3, KLRD1, KMT2B, KTN1, LAMP1, LAPTM5, LDHA, LEF1, LEMD2, LIMD2, LMAN2L, LRRC58, LRRC59, LTO1, LY6D, LY6E, LY6S, LZTS1, MADD, MAFG, MAP1LC3A, MAPDA, MAPK11, MARF1, MARK3, MAST3, MAU2, MECP2, METRN, METTL17, MFF, MITD1, MKNK2, MKRN1, MOCS1, MORF4L1, MPRIP, MRPL13, MRPL15, MRPL27, MRPL54, MS4A1, MT-CO1, MT-CO2, MT-ND1, MT-ND2, MT-ND3, MT-ND4, MT-ND4L, MT-ND5, MTMR6, MTPN, MTX1, MXD4, MYL6, MZB1, N4BP2L2, NAP1L1, NARS2, NCAPH2, NCF1, NCOR1, NDRG3, NDUFAF4, NEK9, NEU1, NFE2L2, NFIB, NMT1, NOMO1, NOP53, NPC2, NPM1, NSUN3, OGDH, OGT, OS9, OSTC, OTUD7B, OXA1L, OXSM, PABPC1, PARP8, PCED1B, PCIF1, PDAP1, PDCD10, PDCD4, PDCD5, PDLIM4, PEPD, PET100, PFKL, PFN1, PGK1, PIGQ, PIGU, PIGX, PIH1D1, PIK3IP1, PIP4K2A, PKIG, PKM, PLD3, PLTP, PLVAP, PNRC1, PNRC2, POLD4, POLR2L, POP5, PPAN, PPM1A, PPM1F, PPP1R12C, PPP1R14B, PPP2R5A, PRELID1, PRKACB, PRKAR2A, PRKCB, PRP4K, PSMA7, PSMD12, PSMF1, PSPC1, PTGES3, PTGR3, PTPRB, PYCARD, RAB5B, RACK1, RAMP1, RAPGEF1, RASGEF1B, RBM22, RBM3, RBMS2, RCSD1, RETREG2, RGS10, RHOBTB2, RNF181, RNF5, RNF7, RPL10A, RPL11, RPL12, RPL13, RPL13A, RPL14, RPL17, RPL18, RPL18A, RPL19, RPL21, RPL22, RPL23, RPL23A, RPL27A, RPL28, RPL29, RPL3, RPL30, RPL35, RPL36A, RPL38, RPL39, RPL4, RPL41, RPL5, RPL7, RPL7A, RPL8, RPL9, RPLP0, RPLP1, RPLP2, RPS10, RPS12, RPS13, RPS14, RPS15, RPS15A, RPS16, RPS17, RPS20, RPS21, RPS23, RPS24, RPS26, RPS27, RPS28, RPS29, RPS3, RPS4X, RPS5, RPS6KA1, RPS7, RPSA, RSRC2, RSU1, RUNX3, RXRB, S100A1, S1PR1, SARAF, SATB1, SCD, SDF4, SDHAF2, SDHC, SEC62, SELL, SERINC1, SFXN2, SGPP1, SH3BGRL3, SH3GL1, SHISA5, SHOC2, SIRT1, SLA2, SLC39A10, SLC5A3, SMAD7, SMG5, SMPD2, SMS, SNN, SNRPB2, SNUPN, SNW1, SNX12, SNX20, SNX5, SP100, SPIB, SPPL2B, SRP19, SRSF5, ST13, ST6GAL1, STARD5, STK16, STMN1, SUMO1, SURF2, TAF10, TAF6, TAPBP, TBC1D4, TBCC, TBCCD1, TBCEL, TCF7, TCOF1, TECPR1, THADA, THOC5, TLE4, TLE5, TMA7, TMEM176A, TMSB10, TMSB4X, TNFRSF13C, TNRC6B, TOM1, TOMM7, TOR2A, TOX, TPM3, TPT1, TRA2A, TRMT112, TRPV2, TRUB2, TSC22D3, TSC22D4, TSNAX, TSPAN32, TTC14, TUBA1B, TUBB, TUT7, TXK, TXNIP, UBA5, UBA52, UBB, UBN1, UCP2, USE1, UVRAG, VAMP2, VIM, VPREB3, VPS16, VPS18, WDR1, WNK1, XYLT2, YIPF4, YPEL3, ZBTB1, ZC3H4, ZDHHC4, ZFP36, ZFP36L2, ZMIZ1, ZSWIM8
